Paper: PMC8595524
Gene lists read by software from the paper's tables and supplementary files (Rummagene). Names were converted to human gene symbols, whatever the organism studied; row order is not kept.

Column: v1.xml-Table_1-Gene
Genes (6): ACOT9 B9D1 FREM1 SP8 TTLL11 ZNF157
